Paper: PMC6825861
Source: Rummagene, which extracts columns of genes from supplementary tables. Genes are given as human symbols even where the study used another organism, and not in the table's order.

Column: MGG3-7-e971.nxml--Target
Caption: predicted by at least 3 algorithms were selected for followingly analyses. Tables 1 and **2**  Targets contain the most and second‐most binding site for downregulated DEMsTNRC6BZFHX4POU2F1TFDP2FAM122BNUFIP2FAM222BTBL1XR1CELF1
Genes (9): CELF1, FAM222B, NUFIP2, PABIR2, POU2F1, TBL1XR1, TFDP2, TNRC6B, ZFHX4
